Paper: PMC5588188
Source: Rummagene, which extracts columns of genes from supplementary tables. Genes are given as human symbols even where the study used another organism, and not in the table's order.

Column: mpp-0024-0058.nxml--Isolate
Caption: acrylic following brief exposure to nystatin, amphotericin B, ketoconazole, fluconazole and chlorhexidine gluconate was **1**  Adhesion of C. dubliniensis isolates (cells/mm2) to acrylic denture surfaces following 1 h exposure to and subsequent removal of therapeutic agents with anti-fungal propertiesCD1CD2CD3CD4CD5CD6CD7CD8CD9CD10CD11CD12CD13CD14CD15CD16CD17CD18CD19CD20MeanSEMSDp value
Genes (13): ANPEP, CD14, CD19, CD2, CD4, CD5, CD6, CD7, CD8A, CD9, FUT4, ITGB2, MME
